Paper: PMC5511817
Gene lists read by software from the paper's tables and supplementary files (Rummagene). Names were converted to human gene symbols, whatever the organism studied; row order is not kept.

Column: fmicb-08-01324.nxml--Cellular_targets
Caption: Table **1**  Adenovirus non-coding RNAsPKRRIG-IOAS1Exportin-5DicerRISCLy6KTIA1
Genes (6): DICER1 EIF2AK2 OAS1 RIGI SCPEP1 TIA1
